Paper: PMC10067437
Gene lists read by software from the paper's tables and supplementary files (Rummagene). Names were converted to human gene symbols, whatever the organism studied; row order is not kept.

Column: CAS-114-1569-s004.docx-0-GENE
Caption: and Oil‐Red‐O staining, RIP, mRNA stability assay, and animal studies are described in Appendix **S1**  Table S1  Click here for additional data file
Genes (16): ACTA1, ACTB, CDH5, COL1A1, COL3A1, ENG, FN1, HIF1A, KDR, PECAM1, S100A4, SERPINH1, SLC2A1, VEGFA, VIM, VIRMA
